Source: Rummagene, which extracts columns of genes from supplementary tables. Genes are given as human symbols even where the study used another organism, and not in the table's order.

Genes (8): ANGPT2, CTTN, FLT1, MYLK, NAMPT, S1PR3, SELPLG, VEGFA
Column: nihms-2002958.nxml-Table_1-Gene

Paper: PMC11259086
